Source: Rummagene, which extracts columns of genes from supplementary tables. Genes are given as human symbols even where the study used another organism, and not in the table's order.

Genes (10): TLR1 TLR10 TLR2 TLR3 TLR4 TLR5 TLR6 TLR7 TLR8 TLR9
Column: jir-9-091.nxml--TLR
Caption: There are ten different human TLRs (**Table 1**)  Characteristics of the Toll-like receptors and their gene polymorphism-related infectious diseasesTLR1TLR2TLR3TLR4TLR5TLR6TLR7TLR8TLR9TLR10

Paper: PMC4898433
